Gene lists read by software from the paper's tables and supplementary files (Rummagene). Names were converted to human gene symbols, whatever the organism studied; row order is not kept.

Genes (10): AREG, IFIT2, IL11, FST, NFKBIE, IFIT1, IER2, ZC3H12A, EREG, IER3
Column: main.nxml-Table_2-Gene

Paper: PMC11088324
